Paper: PMC3292889
Source: Rummagene, which extracts columns of genes from supplementary tables. Genes are given as human symbols even where the study used another organism, and not in the table's order.

Column: oncotarget-03-022.nxml--Cytokine
Caption: for melanoma progression, declined during rituximab therapy from 1.78 μg/l to near physiological levels (0.**2**)  Serum cytokine profile before and after rituximab treatmentIL-1bIL-1RAIL-2IL-4IL-5IL-6IL-7IL-8IL-9IL-10IL-12(p70)IL-13IL-15IL-17EotaxinbFGFG-CSFGM-CSFIFN-gCXCL10CCL2CCL3CCL4PDGF-bbTNF-aVEGF
Genes (16): IL15 IL6 IL2 IL4 IL10 IL13 VEGFA IL17A CCL2 CXCL10 IL7 CCL3 IL5 TNF IL9 CCL4
